Paper: PMC12813248
Source: Rummagene, which extracts columns of genes from supplementary tables. Genes are given as human symbols even where the study used another organism, and not in the table's order.

Column: mmc2.xlsx-Supplementary_table_1-Supplementary_Table_2_374_tumor_genes_influenced_by_stress_and_depression
Genes (32): ACER2, ACSBG1, ADRA1B, ALOX15, AOC1, AQP8, BCAN, CENPS, CHGA, CLCN1, CXCL3, ESR1, FGFR2, FLG, GPR84, GSTT2B, KLK14, KRTAP21-2, KRTAP21-3, LIPC, MAPK4, MYBPC3, NAT1, NEFL, NOS1, POTEE, PTPN5, RGSL1, SLC15A1, TRPV3, TTLL8, ZNF23

Column: mmc2.xlsx-Supplementary_table_1-Unnamed_1
Genes (39): ACLY, ANGPT1, APAF1, ARNT, ATP5F1A, CASP2, CASP7, CASP9, CCL7, CCND3, CDC20, CDH2, CFLAR, CPT2, DKC1, E2F4, ERCC5, ETS2, FGFR4, FLT1, FOXC2, G6PD, IGFBP7, IL1B, ITGB3, KRT14, MAP2K1, NOL3, PGF, PLAUR, PPP1R15A, SERPINB2, SKP2, SLC2A1, SOD1, SRC, TINF2, TP53, WEE1

Column: mmc2.xlsx-Supplementary_table_1-Unnamed_2
Genes (9): ADARB1, BCL2L1, CROCC, MAFF, MTSS2, NPEPPS, PEDS1, SMG1, STAT3

Column: mmc2.xlsx-Supplementary_table_1-Unnamed_3
Genes (283): AAK1, ABCA5, ABL2, ADAM22, ADCY1, AFF4, AHCYL1, AJUBA, AKAP1, AKT3, AMMECR1, ANK2, ANKRD52, ANO6, AP3D1, AQP4, ARF3, ARHGEF12, ARK2C, ARL8B, ARNT2, ASAH1, ASXL2, BAG3, BCL7A, BHLHE40, BLCAP, BTAF1, BTG2, CAPN1, CAPN10, CAPNS1, CC2D1B, CCDC28A, CCDC6, CCND1, CCNL2, CD151, CDC25A, CFL1, CHP1, CLIP3, CMTM4, CMTM6, COL6A1, CPLX1, CPSF4, CRK, CRTC1, CSNK1D, CTDSP1, DAB2IP, DAP, DCAF7, DESI2, DNAJC5, DPYSL2, DYNLT3, DZANK1, E2F3, E2F7, ECE1, EGLN3, EHD2, EIF4E2, EIF4H, EPB41L1, ERI1, ERLIN2, ETV3, EXTL3, FADS1, FAM168A, FAM168B, FAM20C, FLOT2, FMR1, FNDC5, FOSL1, FOXJ2, FOXJ3, FOXP4, FSTL1, FUBP1, FUCA2, FURIN, G3BP1, GALNT2, GAS2L3, GNAQ, GNB4, GOLM1, GRIA2, GRIK3, GTPBP1, HDAC7, HOMER2, IDS, IER5, IGF1R, IKBKG, IL17RD, IL34, ILF3, IMPACT, INPP4A, ITCH, ITGA5, KAT6A, KCNH1, KCTD10, KHSRP, KIF1A, KIF1B, KIF5C, KLF6, KMT2D, KPNA4, KPNB1, KRAS, LAMC1, LDLRAD3, LIFR, LRP11, MADD, MAP3K1, MAP3K2, MBNL1, MBP, MED13L, MEMO1, MFSD1, MIB2, MICAL3, MIDN, MLLT6, MPZL1, NAB2, NACC2, NCAN, NCOA2, NCOR2, NCS1, NDEL1, NECTIN1, NEDD4L, NEMP2, NFAT5, NFATC2, NFIA, NFIC, NLGN2, NLGN3, NPLOC4, NR2F6, NR3C1, NSD1, NUDCD3, OGA, OPA1, OSBP, PACS2, PACSIN2, PAK2, PANK3, PBXIP1, PCDH10, PCDHA1, PCDHA11, PCDHA12, PCDHA2, PCDHA3, PCDHA4, PCDHA5, PCDHA6, PCDHA7, PCDHA8, PCDHA9, PCDHAC1, PCDHAC2, PCGF3, PDPK1, PEDS1, PEG10, PFKFB1, PGAP1, PHC2, PHF5A, PIKFYVE, PIN1, PITPNC1, PLAGL2, PLXNA4, PPM1M, PRKAA1, PRP4K, PURB, QKI, RAB31, RAC1, RANBP6, RASGEF1A, RASGRP1, RDX, RERE, RGMA, RHOQ, RLIM, RMND5B, RNF126, RNF38, ROCK2, RREB1, SAMD8, SCAMP1, SCN8A, SEC16A, SEC24D, SEMA5A, SEMA7A, SERTAD2, SETD7, SFRP1, SHISA7, SIRAL1, SLC22A23, SLC35E1, SLC39A3, SLC6A15, SLC6A6, SMAP2, SMIM7, SMURF1, SNX30, SOCS5, SPATA2, SPPL3, SRSF11, SS18L1, STEAP3, STK35, STOM, STOX2, SURF4, TCF12, TGFBR1, TIMP3, TMBIM6, TMEM229B, TNFAIP3, TNFRSF1B, TNRC6B, TOR1AIP2, TRIM71, TRRAP, TSLIG3A, TSPAN4, TSPAN9, TSR1, TTLL12, TUSC3, TXNIP, UBN1, UBP1, UBR2, ULK1, UTRN, VOPP1, WDR82, WDR83OS, XPO6, YARS1, YEATS2, ZBTB7A, ZC2HC1A, ZC3H7B, ZCCHC2, ZEB2, ZFHX3, ZFP41, ZFX, ZMYM3, ZNFX1

Column: mmc4.xlsx-Supplementary_table_3-Supplementary_Table_4_Coefficients_of_the_18_genes_in_the_final_model
Genes (18): ARL8B, ARNT2, CMTM6, FGFR4, G3BP1, KCTD10, KLK14, MADD, NACC2, NFATC2, PCDHA11, PGAP1, PGF, PPM1M, PPP1R15A, TNFRSF1B, TRPV3, ZC3H7B
